Paper: PMC10092758
Source: Rummagene, which extracts columns of genes from supplementary tables. Genes are given as human symbols even where the study used another organism, and not in the table's order.

Column: ijbsv19p1955.nxml--Gene
Caption: sequencing and single-nucleotide polymorphism array, mutations and chromosomal structural variants have been identified (Table **1**)  Representative genetic aberrations in FLEpigenetic modifiersKMT2DCREBBPEP300EZH2Linker histonesARID1ABCL7ATranscription factorsBCL6MEF2BFOXO1EBF1IRF8IRF4BCR-NF-κB pathwayCARD11BTKTNFAIP3CD79BIGVJAK-STAT pathwaySTAT6SOCS1PI3K/AKT/mTOR pathwayRRAGCATP6V1B2ATP6AP1VMA21SESTRIN1NOTCH pathwayNOTCH1, NOTCH2, NOTCH3, NOTCH4, DTX1, SPENMigrationGNA13Cell cycleRB1CDK4CCND3SurvivalBCL2Immune evasionTNFRSF14CTSSEPHA7
Genes (30): ARID1A ATP6AP1 ATP6V1B2 BCL2 BCL6 BCL7A BTK CARD11 CCND3 CD79B CDK4 CREBBP CTSS EBF1 EP300 EPHA7 EZH2 FOXO1 GNA13 IRF4 IRF8 KMT2D MEF2B RB1 RRAGC SOCS1 STAT6 TNFAIP3 TNFRSF14 VMA21
